Gene lists read by software from the paper's tables and supplementary files (Rummagene). Names were converted to human gene symbols, whatever the organism studied; row order is not kept.

Genes (465): ABITRAM, ACTR2, ADAM17, ADCY5, ADH7, ADNP, ADTRP, AFDN, AHSP, AKAP9, AKR1C4, ALG5, ALYREF, ANAPC1, ANAPC10, ANAPC11, ANAPC13, ANGPTL3, ANK3, ANKEF1, ANKFN1, ANKFY1, ANO3, ANTXR2, AOPEP, AP2A2, AP4E1, APOD, APTX, ARB2A, ARHGDIA, ARHGEF11, ARL8B, ASAP2, ASRGL1, ASXL1, ATG14, ATP13A4, ATRAID, AUH, AVL9, B3GALT9, BACE2, BAK1, BEST1, BLTP1, BRWD1, C1orf116, C6orf118, C7orf25, CAAP1, CAD, CADM2, CAMLG, CAMSAP1, CAPZB, CATSPERD, CCDC169, CCDC169-SOHLH2, CCDC171, CCNF, CCSER2, CDC26, CDH8, CDK19, CENPK, CENPP, CEP63, CH25H, CHD2, CHID1, CIMIP2A, CNBP, COBL, COG1, COG5, COL21A1, COL24A1, COMMD1, COMMD10, COQ2, COX7B2, CPSF4L, CREB3L4, CRTC2, CSNK1A1L, CSNK1G1, CTIF, CTNNA2, CTNNAL1, CWC27, CYB5A, CYB5D2, CYP51A1, CYSRT1, CYTH1, DAPK2, DCAF5, DCLK1, DDAH1, DDX46, DEDD2, DENND4B, DENND4C, DGKD, DGLUCY, DHX29, DISP1, DLG2, DMGDH, DMPK, DMWD, DMXL2, DNAAF1, DNAAF9, DNAJC10, DOCK3, DOCK7, DOK6, DPM1, EDAR, EEFSEC, EFCAB6, EIF2B3, EIF4G3, ELAPOR2, EPHB1, EPS15L1, ERI1, ETAA1, EXO5, EXOC4, EXOSC8, EZR, FADS1, FADS2, FADS3, FAM174B, FBXO15, FBXO34, FBXO46, FBXW2, FEN1, FIRRM, FMNL2, FNDC1, FOXE1, FOXP2, FTH1, FUT8, GABRA1, GABRA4, GALC, GARRE1, GATAD2B, GBE1, GCGR, GIGYF2, GIPC1, GPBP1, GPR21, GSTM1, GSTM2, GSTM5, GYS2, HAT1, HDGFL1, HECTD4, HECW2, HIPK2, HLA-DQA2, HLA-DQB2, HNMT, HNRNPK, HPSE, HSD11B1L, HSDL1, HTT, IAH1, IFT74, IFTAP, IL12RB2, INCENP, INVS, IPPK, ISY1, ISY1-RAB43, ITGAE, JAK2, JARID2, KCNIP1, KCNJ13, KCTD10, KDM2B, KIF13A, KIF27, KIFAP3, KLK4, KRT14, KRT16, KRT9, KRTAP1-1, KRTAP1-3, KRTAP1-4, KRTAP1-5, KRTAP2-1, KRTAP2-2, KRTAP2-3, KRTAP2-4, KRTAP3-1, KRTAP3-2, KRTAP3-3, KRTAP4-7, KY, KYNU, LAMA1, LARS1, LIMCH1, LIN54, LINGO2, LIPA, LMAN1, LONP1, LRP1B, LRRC19, LSM14A, LYG1, LYPD6, MACROD2, MAD1L1, MBD5, MBP, MBTPS1, MCRIP1, MCUR1, MEIOC, MEIOSIN, MICOS13, MMAB, MMADHC, MOCS3, MRPL32, MRPL48, MS4A10, MTNAP1, MTREX, MUCL1, MYO1H, MYO9A, MYO9B, MYRF, NARS2, NCBP3, NDNF, NDOR1, NEB, NEDD9, NELFB, NF1, NF2, NHLRC3, NLK, NLN, NR2F6, NRARP, NRXN3, NSD1, NSD3, NSRP1, NUMB, OCEL1, OR2J2, OR4K1, OR4K5, ORC4, OSBPL8, OXCT1, P4HB, PAFAH1B1, PALM2AKAP2, PANK2, PDE10A, PDIA5, PDS5A, PDSS2, PHACTR1, PHOX2B, PIP4K2A, PKN1, PLAA, PLCB4, PLPP1, PNPLA8, POLQ, POU2F2, POU5F2, PPARA, PPFIA2, PPP1R2, PPP1R27, PPP1R3G, PPWD1, PRICKLE1, PROSER1, PRPF4, PSMA2, PSMC6, PSMD5, PTCHD4, PTGER1, PTPRD, PTPRG, PXYLP1, QKI, QNG1, R3HDM1, RAB3GAP1, RAB3IL1, RAB43, RABGAP1, RAD51B, RAG1, RAG2, RALGAPA2, RANBP9, RAP1GDS1, RBM27, RHOBTB1, RIF1, RIMS1, RMI1, RNF183, RNF208, RNF224, RNF24, RNF34, RPL36, RPS6, RSPH3, RSPH6A, RTN4, RUSF1, RUVBL1, RYK, RYR2, SACM1L, SAFB, SAFB2, SCRN1, SCYL3, SEC22A, SEC24A, SEM1, SERBP1, SGTB, SHLD3, SHPRH, SIPA1L1, SIPA1L2, SIX5, SLC25A12, SLC31A1, SLC34A3, SLC35F3, SLC39A1, SLC39A11, SLC39A8, SLC46A3, SLC5A6, SLCO1B3, SLCO1B3-SLCO1B7, SMC2, SMKR1, SNORC, SNRPE, SOBP, SOHLH2, SORCS3, SOX5, SPECC1L, SPX, SRD5A2, ST3GAL3, ST8SIA6, STOML3, STPG2, STPG3, STRBP, STXBP5L, STYX, SUMF1, SUPT20H, SYNPR, SYTL3, TANC2, TAOK3, TBC1D5, TBCK, TBL1XR1, TCF12, TEDC2, TEX10, THAP9, THSD7B, TIMM21, TMEM203, TMEM245, TMEM258, TMPRSS11B, TMPRSS5, TNFRSF14, TNIP3, TOR4A, TP63, TPRN, TRAPPC13, TRDMT1, TRIM10, TRIM15, TRIM23, TRIM26, TRIM44, TTLL7, TUBB4B, TXNDC9, UBE2E2, UBE3B, UBE3C, UBQLN1, ULK4, UPP2, USE1, USH2A, USP36, USP40, VAV2, VCF1, VPS54, VWF, WDR31, WDR43, WIPF3, WNT3A, XYLT1, ZBED6, ZBTB20, ZBTB38, ZBTB7C, ZC3H11A, ZDHHC11B, ZFHX3, ZFP69, ZNF236, ZNF282, ZNF354B, ZNF398, ZNF425, ZNF561, ZNF562, ZNF684, ZNF786, ZNF846, ZRANB3, ZSWIM5, ZZEF1
Column: table_bbag041_s4_the_significant_ihs_signals_in_the_yugur_and_uyghur_genomes_bbag041.xlsx-Yugur_iHS-Unnamed_8

Genes (448): ABI1, ACER3, ACKR3, ACVR1C, ADAM17, AGMAT, AGPAT1, AGPS, ALG12, ALLC, ANKFN1, ANKRD31, ANKS1B, APBA2, APLP2, ARHGAP10, ARHGAP42, ARPC1A, ARPC1B, ASAP2, ATAD5, ATF6B, ATG14, ATP5IF1, ATP5MF, ATP5MF-PTCD1, ATP6V0A2, ATP6V1E1, ATP6V1G2, B3GNT5, B3GNT8, B4GALT6, B9D2, BACE2, BAG2, BBS9, BCAR3, BCAS3, BCAS4, BCHE, BCKDHA, BCL2L1, BCL2L13, BEND4, BLTP3A, BRD1, BRK1, BUD31, C2orf66, CACNA1E, CCDC102B, CCDC171, CCDC43, CD5, CDPF1, CDYL, CELSR1, CEP57, CFAP70, CFAP97, CLASP1, COL11A1, COL26A1, COL5A2, COL6A3, COLEC11, COQ4, COX20, CPNE1, CPNE4, CPPED1, CPSF3, CPSF4, CRCP, CRELD2, CREM, CRLF3, CRYGS, CTDSPL2, CTIF, CTXN2, CUBN, CUEDC1, CUL2, CUX1, DCAF4L1, DDI2, DDX39B, DDX55, DIPK1A, DISP1, DKK4, DMAC2, DNAAF2, DNAJB11, DNAJC16, DNAJC5B, DNAJC8, DNAJC9, DNM1L, DOCK2, DOK5, DRC11, DRC8, DRC9, DYNC2LI1, DYNLL2, ECD, EGFL8, EIF2B1, EIF3J, ELAPOR2, ELMO1, EMC3, EPRS1, ERBB4, ERC1, ERICH4, ERMN, ERVH48-1, EXOC6B, EXOSC5, EZR, FAM135B, FAM149B1, FAM168B, FAM186B, FAM76B, FANCD2, FANCD2OS, FBXO34, FER, FGF1, FGF2, FHIT, FKBPL, FLT1, FLT3, FMNL3, FOXM1, FOXP2, FUT8, FYB1, FYTTD1, GALK2, GALNT5, GAS7, GATAD2A, GFRA2, GGA3, GNA13, GOLGA2, GPC5, GPR18, GPR183, GPR55, GPR85, GPRC5C, GRM8, GSTP1, GTF2H3, GTF3C3, GTSE1, HECTD2, HECW2, HERC1, HES1, HIF1A, HLA-DQA2, HLA-DQB2, HMGA1, HNF4G, HNRNPA1L3, HNRNPU, IAH1, IFT56, IFT70A, IKBKB, ITFG2, ITM2C, KCNB2, KCNH3, KCNH5, KCNQ5, KDM3A, KIAA1549, KIF6, KLHL24, KLHL3, KLHL6, KRT39, KRT40, KRTAP1-1, KRTAP1-3, KRTAP1-4, KRTAP1-5, KRTAP2-1, KRTAP2-2, KRTAP2-3, KRTAP3-1, KRTAP3-2, KRTAP3-3, LAMA2, LCMT2, LEKR1, LIMCH1, LIMS1, LIN28B, LIN54, LMF1, LRCH3, LRP5, LRR1, LTA, LYRM4, MAP1A, MAPDA, MAPK10, MAU2, MCC, MCCD1, MCF2L2, MCRS1, MCTP1, ME1, MEIOC, MGAT2, MICB, MIF4GD, MKRN2, MKRN2OS, MLPH, MLYCD, MOBP, MRPS16, MRPS7, MTMR2, MTMR9, MTPN, MYBL1, MYEF2, MYH9, NAA11, NAA30, NAALADL2, NDUFV3, NEBL, NECAB2, NEK1, NFKBIL1, NFS1, NGDN, NLGN1, NREP, NRG3, NRSN2, NRXN1, NTRK3, NUDT13, NUP93, OR9A2, OSGIN1, OTOG, P4HA1, PAN3, PAPPA2, PCTP, PDAP1, PDCD10, PDE11A, PGAP1, PHACTR3, PHF20, PIGG, PIGN, PIM3, PIP4K2A, PKDREJ, PLEKHB2, PLEKHH2, POLB, POLE2, POLN, POLQ, POLR3F, POPDC1, POPDC3, PPARA, PPFIA2, PPM1A, PPP1R3G, PPP2R5C, PPP2R5E, PPP6R3, PPT2, PRB2, PREP, PRKCH, PRPF40B, PRR16, PRRT1, PTAFR, PTCD1, PTPRN2, PXDNL, RAB23, RBBP4, RBBP9, RBM12, RBM39, RBMS3, RHBDL3, RHNO1, RHOJ, RHOT1, RILPL1, RIPOR3, ROMO1, ROR2, RPL36AL, RPSA, RSU1, RUBCN, RUFY2, RXRA, RYR1, SBF2, SCLY, SEC23B, SERPINI1, SESN2, SFMBT2, SH2D3A, SH3RF1, SLC12A1, SLC20A2, SLC24A5, SLC25A12, SLC25A19, SLC25A36, SLC25A38, SLC30A9, SLC35G5, SLC38A8, SLCO1B3, SLCO1B3-SLCO1B7, SLCO1C1, SLF1, SMAD5, SMIM29, SMIM30, SMOC1, SMURF2, SNAPC1, SNRPC, SNTG1, SNX3, SOX12, SOX8, SPATA16, SPATS2, SPG11, SPIN1, SPSB4, SRSF1, ST14, ST18, STK10, STXBP5L, SUGP1, SUMF1, SV2B, SWI5, SYNC, SYT16, SYTL3, TAF1B, TAF4B, TBC1D4, TBCCD1, TCF7L1, TCTN2, TEAD4, TEX15, TFAP2C, TGFB1, THY1, TMBIM6, TMED2, TMEM117, TMEM245, TMEM271, TMEM33, TMEM91, TMTC2, TNF, TNFSF18, TP53BP1, TPR, TPRG1, TPST1, TRIM47, TRIM65, TRIP10, TRMU, TRPC6, TRUB2, TSEN2, TSLIG1, TTC38, TTR, TUBGCP4, TULP3, UBAC2, UBE2D3, UBE2F, ULK4, USP25, VAV1, VDAC3, VEZF1, VPS37C, VXN, WBP2, WDR4, XKR6, XPO1, YARS2, ZBED4, ZBTB38, ZBTB8A, ZCCHC3, ZFAND6, ZFHX2, ZMYND8, ZNF148, ZNF280D, ZNF398, ZNF425, ZNF44, ZNF451, ZNF563, ZNF573, ZNF695, ZNF780A, ZNF780B, ZNF786, ZSCAN29
Column: table_bbag041_s4_the_significant_ihs_signals_in_the_yugur_and_uyghur_genomes_bbag041.xlsx-Uyghur_iHS-Gene

Genes (560): ABCA9, ABHD12, ABHD6, ABHD8, ACAT2, ACSS1, ACSS2, ADAM17, ADAT1, ADCY7, ADGRF1, AGBL3, AGO1, AGO3, AHCY, AHSA1, AKAP19, ALDH16A1, ALK, ALKBH3, AMIGO3, AMPD3, AMZ1, ANGPTL3, ANHX, ANKAR, ANKK1, ANKRD13A, ANKRD31, ANKS1B, ANO8, APBB2, APEH, APMAP, APOD, APTX, ARGFX, ARHGAP24, ARHGEF12, ARHGEF2, ARHGEF7, ARID1A, ARVCF, ASAP2, ASDURF, ASH1L, ASNSD1, ASPH, ASPN, ATP2A2, ATP5MC1, ATPSCKMT, ATXN1L, ATXN2, BABAM2, BAZ1A, BBX, BCKDHB, BCKDK, BEST1, BLMH, BLTP1, BLTP3B, BMP7, BRD7, BSCL2, BSN, BTBD18, C10orf67, C4orf50, CACNA1G, CACNA1I, CALCOCO2, CALD1, CASP2, CATSPERB, CCDC13, CCDC148, CCDC57, CCT5, CD226, CD5, CDH13, CDHR4, CDK10, CDK14, CDKAL1, CELF4, CENPC, CENPP, CFAP119, CFAP54, CFL2, CHCHD6, CHIC2, CHMP1A, CHODL, CHST11, CHST5, CLCA2, CLDN20, CLIP4, CNBD2, CNTN4, CNTN5, COL26A1, COLEC11, COMMD8, COPB2, COPS7B, COX16, CPHXL, CPHXL2, CPS1, CRX, CSNK2A1, CSTPP1, CTNND1, CTRL, CUX1, CYREN, CYSTM1, DAPL1, DBNDD1, DCAF12, DCAF5, DCBLD2, DCHS2, DDA1, DDX1, DEF8, DENND4A, DENND4B, DGKH, DIAPH1, DIP2C, DLEU7, DNAL1, DOCK7, DPEP2, DPEP3, DRC4, DRD2, DUS2, DUXB, DYNC2LI1, DYNLRB1, DYRK3, E2F7, EAPP, ECM2, EDEM2, EEA1, EFHC1, ELF2, ELL, EPB41, EPC2, EPHB1, EPN3, ERBB4, ERC1, ERCC8, ERP44, ERVFRD-1, EXOC1, EXOC1L, F5, FADS1, FADS2, FADS3, FAM13B, FAM168B, FAM184A, FAM187B, FBLN7, FBXL19, FBXO10, FBXO40, FEN1, FGB, FGF14, FHIT, FLT3LG, FN1, FOXE1, FOXP1, FRAS1, FTH1, GABARAPL2, GABRB1, GALNT13, GALNT7, GARRE1, GATAD2B, GFM1, GGT7, GINS1, GIPC1, GIT2, GMPPB, GNA12, GPATCH3, GPN1, GPN2, GPR158, GPRC6A, GRIA1, GSTK1, GTPBP3, GTSF1, HBE1, HBG2, HCN4, HECW2, HERC1, HHLA2, HMMR, HNRNPA0, HNRNPH1, HNRNPUL2, HTD2, HTR1A, IER2, IFNGR2, IFT20, IKZF2, IL12A, IL1RN, INKA1, INPP4B, INTS9, INVS, IP6K1, IPPK, IQCB1, ISM2, IST1, ISYNA1, ITGA5, ITPR2, KARS1, KAT6B, KAT8, KCNAB1, KCNB2, KCNIP4, KIAA1328, KIF3C, KLF3, KLHL3, KPNA3, KRTAP19-8, LAMB2, LCAT, LHX8, LIMCH1, LONP2, LRMDA, LRRC58, LSM14A, LSR, LXN, LYPLAL1, MAGI3, MAP1LC3A, MAPKAPK2, MAPKAPK5, MARK3, MAT2B, MC1R, MCHR2, MCM9, MED19, MFAP3, MIDEAS, MLF1, MMP24OS, MRPL33, MRPL34, MRPS22, MRPS23, MS4A10, MS4A15, MSGN1, MYH15, MYOT, MYRF, N4BP1, NAA15, NACC1, NAP1L1, NBAS, NCKAP1L, NCOA6, NDUFAF2, NEBL, NELL2, NEO1, NF1, NINL, NOXRED1, NR0B2, NRG1, NSFL1C, NSUN7, NTMT2, NUDC, ODF2L, OMD, OR51B5, OR51B6, OR51M1, OR51Q1, ORAI3, ORMDL1, OSBPL10, OSGEPL1, PAX3, PCCB, PCDH15, PCLO, PDCD7, PDE4D, PDE6D, PDE8B, PDHB, PFDN1, PGAP1, PHF11, PHF20, PHIP, PHKB, PHKG2, PIGU, PIH1D1, PKD1L3, PKD2L2, PKN1, PLCL1, PLEKHB2, PLEKHG7, PLEKHH2, PLRG1, PLVAP, PM20D2, PMS1, PNMA1, POLDIP2, POU6F2, PPM1L, PPP1R2, PPP2R3A, PPTC7, PRDM7, PRH1, PRKAR2A, PROCR, PRSS3, PRSS36, PRSS53, PRSS8, PSD4, PSKH1, PSMB10, PSMD11, PTCHD4, PTF1A, PTGER1, PTPRD, PXK, PYGB, QARS1, QSER1, RAB11A, RAB3IL1, RANBP17, RARB, RBMS1, RBPMS2, RIMS2, RNASEH1, RNF123, RNF40, RPL13A, RPP14, RPS7, RSRC1, RTKN2, RUFY1, S1PR3, SAP130, SARM1, SCAND1, SEBOX, SELENOH, SELP, SEM1, SEMA3E, SEMA6D, SETD1A, SETDB2, SEZ6L, SFMBT2, SH2B3, SHANK2, SHC3, SKAP1, SLC12A4, SLC16A10, SLC16A9, SLC17A1, SLC17A3, SLC17A7, SLC25A20, SLC27A6, SLC35B4, SLC41A3, SLC44A5, SLC46A1, SLC4A1AP, SLC6A15, SLIT2, SMIM13, SNX18, SNX2, SNX24, SNX6, SOD2, SOX5, SPATA20, SPATA2L, SPATA33, SPEN, SPIRE2, SPMIP7, SPRED2, SRCAP, SRSF12, SSBP4, SSR2, ST3GAL6, STAG1, STARD13, STEAP1, STEAP2, STK35, STX10, STX17, STXBP5L, SUCLG1, SUMF1, SUPT7L, SYK, SYNJ1, SYNJ2BP, SYNJ2BP-COX16, SYTL3, TAF4B, TANGO2, TARBP1, TAS2R14, TAS2R43, TBC1D32, TBC1D5, TBL1XR1, TCF25, TCHP, TCTN1, TERF2IP, TEX10, TEX29, TFB1M, TFRC, THSD7B, TIAM2, TLE4, TMEM108, TMEM117, TMEM139, TMEM140, TMEM231, TMEM258, TMEM265, TMEM50B, TMEM63C, TMEM74, TMEM87B, TMEM97, TMX2, TNFAIP1, TNIP3, TOMM5, TP53INP2, TPRX1, TPRX2, TRDN, TRIP4, TRMO, TRMT1, TRPC4AP, TRPC6, TRPM1, TSPAN8, TTC12, TTC9C, TTLL4, TTLL6, TUBB3, TYRP1, UBA7, UBAP1L, UBAP2, UBE2R2, UBE2Z, UBQLN4, UGT1A8, UGT2A3, UGT2B4, UNC5D, USF2, USH2A, USP19, USP3, VCL, VIPAS39, VIRMA, VKORC1, VMA12, VPS13B, VPS37C, VPS9D1, VSX1, VTN, VWA5B1, VWDE, WTAP, YPEL5, YWHAQ, YY1, ZBTB3, ZBTB7C, ZDHHC5, ZKSCAN7, ZMYM4, ZNF197, ZNF207, ZNF268, ZNF276, ZNF337, ZNF35, ZNF484, ZNF609, ZNF627, ZNF646, ZNF660, ZNF668, ZNF804B, ZNF821, ZPBP
Column: table_bbag041_s5_the_significant_xp-ehh_signals_uyghur_population_bbag041.xlsx-Sheet1-Unnamed_8

Paper: PMC12885099
